Paper: PMC5658513
Gene lists read by software from the paper's tables and supplementary files (Rummagene). Names were converted to human gene symbols, whatever the organism studied; row order is not kept.

Column: mmc6.xlsx-Table_S3-Unnamed_1
Genes (460): NLRP3, STEEP1, ARHGAP32, CSF1R, NSUN2, NF2, SSRP1, ABCF2, ZW10, BRF1, PREP, EIF4G1, ITGB7, TYW1, EPB41L2, UBAP2L, YBEY, RASGEF1B, LRRC47, PDE6G, ATP2A2, EIF2AK4, ENHO, DZANK1, CLDN9, EIF4ENIF1, EFTUD2, EXOC6B, HSD17B4, ABCF1, DST, ATP1A1, NOLC1, ELOA, ADA2, PARG, EXOC2, STT3A, NIPSNAP1, NUP133, POU2F2, ZNF407, ALMS1, IFT172, C6orf89, PPP2R1B, FAM234B, IMMT, SCRN1, RHBDD1, LYAR, WDR91, HDAC6, PCCA, SEC24C, RAPGEF1, ZMYM3, FOSB, PRPF4, ACOX3, DROSHA, IL27RA, SWAP70, SMARCAL1, EOLA2, ZNF69, NUP93, HOMEZ, MAP4, ZNF467, NELFCD, POGK, GEMIN5, POMT2, TYROBP, FOXP4, CTNNBL1, MPZ, COPA, BAZ1B, SERPINB9, ZNF34, JHY, IPO9, NRROS, CEBPD, VAV2, AIFM1, DYNC1H1, REPS1, SFMBT1, SMARCC1, L3MBTL2, TCAF1, PVALB, SMC1A, AP4B1, ALDH6A1, OGFOD1, SMARCC2, KIFAP3, PACSIN1, TP53I11, TREX1, FADD, GRK3, RAB3GAP1, FBXO21, VPS11, NSD1, CIB2, VPS35, MSLN, USP5, CBX5, UTP25, BMS1, ST6GALNAC2, MAP7D3, TANGO6, GRSF1, INSR, ENPP2, UTP20, MGAT5, DCBLD1, RPAP1, TSFM, CRPPA, RAP1GDS1, RRP8, CD83, EXOSC10, KDM2B, PRPF31, DPP3, UCP2, OSBP, RRBP1, IFT54, NFX1, ACLY, NHERF2, ZFAT, NAB2, VPS52, CPSF3, TKFC, HARS1, CDK9, PTPN13, DFFA, IFNGR2, ATRN, CNOT1, KDM1A, CDK11A, EIF4A3, KDSR, LRBA, DISP1, EMC1, GNE, HEATR1, XPO5, CREB3L4, COPG1, NANOS1, DDX19A, DDB1, CA12, PCYOX1, AXL, PRPF8, CKAP5, ERCC5, GBF1, BTRC, PGLYRP1, CHD4, PPFIA3, P2RX1, ABHD6, LEO1, CSNK2A1, KCNK17, MSH6, H2BC18, RIOK1, AARS1, PDE4A, GLO1, AP3D1, ZNF703, TFCP2, CDKAL1, AHNAK, PAPSS2, MMUT, SPTAN1, FKBP1C, TULP3, LIMD1, CEP89, INO80, EXOC4, NOC2L, NDUFV3, COPG2, DHX32, KRI1, USP7, PMS2, DCAF1, SCAF4, PTBP1, TMEM214, SLC9B1, GPHN, NEK8, EML6, RDH13, STAU1, THADA, PNPLA1, LRRC36, LRRC27, JADE3, ABCA7, NAT10, NNT, SND1, POU3F1, CALY, NCOA5, POLR3A, PSMD1, SPACA9, FTSJ3, BCOR, LMAN2L, EIF3B, NEK3, EZR, SRP68, VCP, RFTN1, POLR3B, CD4, NFE2L1, ICAM3, SUPT6H, DHX57, ACO2, SMARCA2, NBAS, DNASE1L3, FUT8, ZMYM4, MARVELD2, RNFT2, ADD1, LTB4R, SEC31A, MTG2, SGPL1, P3H1, CCAR2, MAP2K1, CNOT10, AHCYL1, FLNA, DNMBP, DAG1, ODF2, RWDD2B, COG2, DGCR8, RANBP2, ZC3H18, DDB2, SCAMP4, TOP2B, PARN, IARS2, MAP3K4, TLR9, KDM4C, CD101, SNX9, EIF5B, DIAPH1, IPO5, MTCL2, C2orf68, CHST14, AP5B1, LARS2, NONO, MKNK2, DDX27, TRIT1, AP1B1, GANAB, WDR11, BLTP2, USP43, SF3B3, ERC1, CELSR1, ARMH3, GIGYF2, CCDC120, INTS4, NRN1, NUP155, PSMD2, VANGL1, LARS1, ZBTB7B, FOCAD, MINK1, LRRC4, PHKG1, HYOU1, VPS35L, HSPA4, GLG1, HSP90AB1, CACNA1H, MOGS, POP1, SLC25A44, TGS1, NUCLEOLIN, MIIP, FILIP1L, SIN3A, PMPCA, ERCC2, TP53BP1, ARNT, FOXRED2, PLXND1, MAPRE2, DPAGT1, KCTD17, PITRM1, HCFC1, TSR1, CA4, INTS7, RTKN, CD244, GCN1, CLSTN1, PJVK, CHAMP1, RORC, TPD52, GOLGB1, DAAM1, CTNND1, HSPA5, DARS2, IDE, NFKBIA, LRRC23, ACTR5, PMP22, FGR, ADAMTS6, YLPM1, FGFRL1, IRF8, PPP1R9A, PARP1, COBL, FYN, EXOC3, MADD, GTPBP4, THRAP3, BBS9, CNP, DDX46, TAF3, DNMT1, CAPN2, HECTD3, RGS19, WDR33, TRAK1, BMERB1, LMNA, PCYOX1L, SEPTIN11, UTP14A, SMG6, NOC4L, FRAT2, SUFU, SLC3A2, UNC45A, TCOF1, FAM24B, CTDSP1, CPSF1, EPRS1, S100A6, HPS5, BORCS8, DOCK7, DDX21, INTS9, SART3, HSPA9, MSRB1, USP46, KIAA2013, GALNT2, NUP188, IL12RB2, ESYT1, DDI2, C19orf38, SLC5A6, NUP62, CHD8, GOLIM4, UBFD1, ALOX5AP, CTR9, RBM6, PDCD11, LPAR2, TTLL12, TARS2, SLC23A3, NUP205, AACS, CRIP2, SLC12A3, ESYT2, ECPAS, FBXO42, DEPDC5, TMEM132D, BIVM, GALNT6, CCR6, ZSCAN2, GON4L, RPN2, HARS2, RNF8, INPP5B, UST, SMARCA4, WDR25

Column: mmc6.xlsx-Table_S7-Unnamed_1
Genes (25): GBP2, SERPING1, ACTR3, LMAN2, FCGR1A, TRAFD1, TMBIM6, BATF2, TPM3, CDC42, GBP1, CYTIP, SCARF1, CSDE1, SEPTIN4, GBP5, STAT1, GRK2, TAP1, USF2, APOL1, ANKRD22, ETV7, GBP4, GRK6

Column: mmc6.xlsx-Table_S8-Unnamed_1
Genes (13): ANKRD22, SRSF9, FCER1G, VPS9D1, GHITM, TSG101, SMARCD3, APH1A, GYG1, ARF1, SECTM1, DCTN2, FCGR1A

Column: mmc6.xlsx-Table_S9-Unnamed_1
Genes (19): STT3A, EOLA2, MAP7D3, GRK2, TSG101, PSMD1, DARS2, EXOC2, UCP2, VWA8, BLTP2, ATP1A1, ACTR1A, MTCH1, SEC31A, ELOVL1, EMC1, SND1, RER1

Column: mmc6.xlsx-Table_S10-Table_S10_Selected_assays_for_qRT-PCR_analysis_of_the_ACS_COR_genes
Genes (17): ACTR3, SERPING1, APOL1, TMBIM6, GBP5, CDC42, BATF2, SEPTIN4, ANKRD22, SCARF1, ETV7, GBP2, GBP1, TRAFD1, STAT1, GRK2, TAP1

Column: mmc6.xlsx-Table_S13-Table_S13_Selected_qRT-PCR_assays_from_DISEASE_and_FAILURE_signatures
Genes (20): SRSF9, STT3A, ATP1A1, PSMD1, SMARCD3, MAP7D3, UBE2J2, GHITM, SECTM1, ANKRD22, FCGR1A, TSG101, GYG1, EXOC2, DARS2, SND1, FCER1G, ACTR1A, UCP2, SEC31A
